Paper: PMC12590666
Source: Rummagene, which extracts columns of genes from supplementary tables. Genes are given as human symbols even where the study used another organism, and not in the table's order.

Column: 12967_2025_7191_MOESM1_ESM.xlsx-Supplementary_Table_13-Supplemental_Table_13_Significant_genes_for_LHS-MetS_in_cross-organizational_UTMOST_analysis
Genes (239): CENPO ADD1 LANCL1 MPHOSPH10 NUDT9 AFF1 ACTR3 MXD4 ELMOD3 ERLEC1 CYP2D7 METTL21A ACTR2 BAZ2B CXCR1 MSANTD1 CAMKMT PNO1 ZNF385B NOP58 SNX17 COBLL1 CCNT2 MMAA EHBP1 UBE2E3 DNAJC27 ZNF638 SLC7A11 POMC FAM114A1 GRIA2 HYCC2 TMEM163 GATB FNDC4 QDPR BMPR1B FSHR NDC80 RBPJ FRZB EDNRA SP5 NAP1L5 VAMP5 ANKMY1 RAB27B THAP9 KCTD17 PJVK SLC4A3 AGXT DLX1 ADAM23 STK16 ZNF827 RIT2 CNOT6L PPP1R21 PKD2 DDT FOSL2 PDLIM3 ITGAV FBXO7 FAM110C DCAF17 CCNI PDGFC ITPRID2 SATB2 NCKAP5 FOXN2 GNLY KRCC1 NOSTRIN ATAD2B SMIM45 GPRIN3 TLK1 SLC10A4 FRYL COL4A4 STX18 TNP1 CCBE1 CCT4 FHIP1A LRRC66 LIPG DES ATP9B MBD5 CDH20 RASGEF1B DERL3 MAP3K20 MFSD2B PCBP1 OCIAD1 CCNG2 PRKAG3 FEV MSH6 KLHL5 CFAP65 C2orf69 CD28 LDB2 SLC39A8 STARD6 TRIM54 CAD SPP1 TGFA SLC25A12 TLR1 HOXD3 DAPL1 CBX7 SLC4A10 CRYGA PPM1B MBP PRKRA TEF HNRNPDL IDH1 RGPD1 SLC25A17 SCN3A SALL3 ARLN NEUROG2 TTC7A TANK CCDC141 TLR6 ANKRD29 LAP3 GPN1 PFN4 ATOH8 SLC5A6 DUSP28 HTT SEC11C L3MBTL2 TMPRSS6 AASDH THSD7B SLC75A1 E2F6 ASB3 ARHGAP25 PSME4 KLHL8 GAD1 COLEC11 ZNG1B CENPM BMPR2 VAMP8 IBSP CHAC2 TMPRSS11B HS6ST1 SGCB CDH19 DMP1 ATF2 ICOS ENOPH1 AAMP KIF1A TEX261 CPS1 VRK2 CGREF1 DMC1 CXCR2 NPTXR MAPK10 HECW2 IL1RN WDCP MRTFA GALNTL6 RNMT PI4K2B TNFRSF13C REEP1 ACADL OTX1 TTC28 OSBP2 AADAT PLA2R1 HSD17B13 DPP4 SNRNP27 APOB WNT10A ADCY3 PTCD3 PAIP2B SEPTIN11 PSTPIP2 TEC NEUROD1 LRBA KCNH7 CCDC68 GRK4 LGI2 RHBDD3 OTOP1 HGFAC MCM6 PASK GPR75 RNF25 CARF ACYP2 NFU1 PTPN13 UGP2 HAUS3 TNRC6B METTL14 TANC1 FAP CALCRL SLC10A7 RHOB HOXD8 HPGDS NBAS

Column: 12967_2025_7191_MOESM1_ESM.xlsx-Supplementary_Table_14-Supplemental_Table_14_Significant_genes_for_WP-MetS_in_cross-organizational_UTMOST_analysis
Genes (379): POLDIP3 ZCCHC4 GREB1 RESP18 PLCL1 XRCC6 FNDC4 PLEKHM3 HSD17B13 GAREM2 DLGAP1 NEUROG2 GLI2 SLC25A12 SPHKAP CAD YIPF4 PPM1K ACVR1 STARD6 DHX15 DAPL1 CYP27A1 SLC4A10 SMAD4 ADRA2C GPRIN3 LONRF2 ELF2 CFAP65 KYNU ATOH8 SMIM31 E2F6 FOXN2 MEI1 GRB14 CSDC2 PPP1R21 TEF TTLL8 UBR3 PTPN13 WNT10A STIM2 TNFRSF13C CEP192 NAP1L5 LYPD6 OCIAD1 CLGN HAUS3 CHAC2 BCL2L11 TET2 PTCD3 PYURF FBXO7 MAPRE3 RBX1 PAIP2B ITGB6 CELSR1 MAPK10 C4orf51 SMAD1 CAMKMT EP300 CARF RMC1 DOCK10 PCBP1 SP5 CRYBA2 SLIT2 MSH2 SLBP KDR PDLIM3 NUDT9 MCM6 ARHGAP25 TTC28 LGI2 C4orf36 GRID2 HYCC2 PACRGL TGFA ANTXR2 DBI QTMAN MMRN1 RNF212 GPR75 FAM13A FAM171B TANK GREB1L GPD2 TLR1 TTC39C RNMT ADH4 NDC80 GAD1 ATAD2B UCN TMEM154 HADHA SETD7 UBE2E3 NYAP2 SLC39A8 PKD2 CCDC85A IDH1 RAB3GAP1 AP1S3 EIF5B CDK15 CRYGB TLR6 PFN4 FRZB VSNL1 DCLK2 FAM110C FAM53A CALM2 VRK2 ADD1 RBPJ KLF3 CDS1 UBA6 LAP3 MRTFA IDUA RASGEF1B GATB TACC3 DNAJC5G TEC SLC10A7 ACKR3 HTT NAA15 REL CPLX1 CTDSP1 HGFAC PMAIP1 CHRNA9 EN1 ERBB4 COBLL1 MXD4 ACTR3 KLHL8 TRIM54 WNT6 WDSUB1 MC5R SLC75A1 CYTIP ADAMTS3 TLK1 SH3D19 UGP2 HHIP PRKAG3 MXD1 BLOC1S4 GMCL1 SCTR ACOXL FHIP1A ZNF638 DYM ATG16L1 UBE2L3 STBD1 ARPC2 GYPE S100P YWHAQ CRIPT HEATR5B KCNK12 RNF25 WBP2NL ARLN LRPAP1 OR6B2 PITPNB RHBDD3 NR4A2 SOCS5 PDHA2 ADCY3 DCAF17 MAP2 EHBP1 NOP58 CDH20 DIS3L2 MDH1B RAB27B FAM114A1 ANKMY1 ITGAV MRPL44 TTLL4 ASB3 TBC1D8 B3GNT2 LHCGR SEPTIN11 TIFA RPL31 CDK5R2 PSME4 LRRTM4 ATP5ME FBXO36 KHK CCT4 TAB1 BABAM2 SNTG2 SEPTIN3 SLC4A3 ASPNAT BOLA3 KCNIP4 MEIS1 RAB10 NBEAL1 IBSP CRYGC NOCT RFTN2 SMDT1 LRBA TTC7A LYPD6B ICOS HPGDS LDB2 TOB2 RGPD4 MRPL35 ICA1L VAMP5 FANCL NFU1 CCKAR TIMP3 RPS3A RHOQ UBXN4 ETNPPL THAP9 LRIT3 METTL21A CCBE1 AFF1 OTOF NEUROD1 CCNT2 PLA2R1 PDLIM5 CEBPZOS CENPO SMIM45 ACYP2 STK16 DUSP28 SNX17 SLC25A17 DIPK1C ADGRF3 ENOPH1 ZNF385B PKP4 FOSL2 KCNG3 FGF5 DNAJC27 RMND5A NPC1 CHMP3 CAB39 ANKRD29 EIF4E CENPM SREBF2 CENPA ITPRID2 LETM1 FEV REEP1 PTPRM CCDC134 UNC5C SPATA18 APOB PRDM5 CPS1 ZNF732 GPN1 L3MBTL2 MFSD2B QDPR SLC4A1AP PASK CCDC68 PPP2R2C SLC16A14 PI4K2B FAM228A BMPR2 SLC26A1 RIF1 RGS12 SLAIN2 CGREF1 SGCB MC4R RIT2 CNOT9 CALCRL OTOP1 GAK FRYL ERLEC1 ZNF521 WDFY1 WDR19 GRK4 MMAA PREPL SEC11C ANAPC4 CARD10 INPP4B MBD5 ITGA4 PAX8 HADHB NELFA OTX1 CXCR1 SPP1 SLC10A4 SLC3A1 PREB R3HDM1 UPP2 CHST10 AAMP ADGRL3 TNP1 PPM1B MSANTD1 LANCL1 SLC11A1 PNO1 LRRC66 PAX3 SNRNP27 GTF3C3 RGPD8 DMP1 TMEM163 FIGLA SF3B1 ZNF827

Column: 12967_2025_7191_MOESM1_ESM.xlsx-Supplementary_Table_15-Supplemental_Table_15_Significant_genes_for_ALM-MetS_in_cross-organizational_UTMOST_analysis
Genes (789): TRIOBP FZD7 GPN1 CALCRL KCNG3 DNAJC27 ITPRID2 GYPE IL37 STARD7 SFI1 ANTXR1 ADH4 NFXL1 VEGFC INSIG2 RFTN2 SH3BP2 FHIP1A TTC28 TCF20 HPCAL1 SEPTIN11 SGCB PRMT9 C2orf42 CBX7 TUBA8 CNOT9 EFEMP1 STK36 GRAP2 RFC1 GEMIN6 KLB ATP5MC3 DTHD1 CLTCL1 CCNI PF4V1 LGALS1 NT5DC4 USP38 HNRNPDL SERPINB5 SNCA LRP2 JAKMIP1 PDE1A OSBP2 HOXD9 SLC25A17 CCDC149 GLI2 PLCL1 STPG2 PROM2 FAM228B RGPD1 AFF1 FHDC1 PCDH18 ARPC2 POTEI POMC ARHGAP25 SERPINE2 CCT4 CXXC1 SKA1 MC2R QDPR FGFBP2 BIN1 ZNF827 HECW2 CPLX1 CPO MAB21L4 CYP27A1 CAPG ITGA4 GPC1 MOCOS ABCG5 SEC14L6 HGFAC UGP2 AFF3 TMEM127 SLC38A11 E2F6 PLA2G6 WDCP FAM178B BOK RNF125 TCF4 FAM171B LRRC66 LIMS2 OXER1 UBXN4 HOXD3 ZNF385B SLC8A1 SEC14L4 PRR5 KCNJ4 ASCC2 FEZ2 LDLRAD4 MMRN1 SLC10A7 COBLL1 KLF3 CYP2D6 NEUROG2 CXCL10 DMC1 FAHD2A PI4K2B HDHD5 C2orf92 RPL37A FNDC4 TANK OBSL1 ETNPPL CCBE1 SLC39A8 RBFA GATB MYO7B KCTD17 CD28 NOP58 SLAIN2 PLXNB2 ALS2 CRYBA4 NEIL3 LNX1 CYBRD1 PPP2R2C TMEM177 LYG1 CIDEA CFAP36 RGPD2 WDR75 CCSER1 C22orf42 CLHC1 SH2D6 PMAIP1 GTPBP1 GCAT ANKRD23 RPS27A INHBB CABP7 H1-0 GAD1 ADGRL3 HOXD8 SESTD1 CFAP65 SMIM45 RNF181 THUMPD2 FAM184B CGREF1 KATNAL2 HPGDS NOTO REL PAX8 GUCY1B1 SLC75A1 LIPG PTPRN MICALL1 THAP6 GAL3ST2 SCG2 SAP130 FBXO7 SLC4A3 LRRC74B HTT TCF7L1 GPRIN3 MOB1A CENPC BCL2L13 HSBP1L1 SERHL2 PPARGC1A NRP2 MC5R FBXO11 LGALS2 RPS3A CLUL1 PLCD4 MSH2 USO1 BOD1L2 MC4R IL18R1 PCARE ABCE1 CCDC88A ANKRD29 PRSS12 EMX1 LGI2 KDELR3 USP39 LDB2 TSHZ1 VRK2 HORMAD2 ZNF514 VIT DMP1 KRTCAP3 ANKRD17 DYNC1I2 COL5A2 PSME4 CLDN5 SEC14L3 ARHGEF38 PEX26 MERTK SMAD4 INPP5J RNF212 SMAD1 CIMIP6 SMYD1 SIX2 CEBPZOS SLC1A4 XRCC6 OCIAD1 CNOT6L RABL2A PDE6B SSB NAGK TMEM163 CARD10 ACKR3 WDR19 C2orf69 TIMCC NFU1 TMEM150A ANKRD36C TRIB2 MREG NUP54 ARLN UBR3 PRKAG3 L3MBTL2 SUN2 UGT2B17 SH3BP4 CMKLR2 MAIP1 MSANTD1 SUPT7L SCTR TTLL4 RNF185 GREB1 ADRA2C RAB27B BCS1L P2RX6 MTMR3 CECR2 EPB41L5 STARD6 SPHKAP SEC11C ASAP2 MLPH TMEM154 FRAS1 ACADL SMIM14 CYP2U1 NDUFS1 PRKCE CRIPT UGT2B15 CASP8 PLA2R1 RAB1A ALG12 UVSSA CRELD2 TANC1 SCN3A CCDC68 UBE2F TIFA TTC29 SNAP29 FAHD2B DUSP28 STK32B SEPTIN3 DES PPAT FAM110C PTPN4 BEND4 PPM1B CTDSP1 WDSUB1 CHMP1B MSH6 SLC5A6 CYP27C1 AASDH METTL14 SOD3 TOMM22 KLHL30 CFC1B KCNJ13 SLC4A5 PTPN13 KLHL14 KLHL8 MFSD2B CDK15 ZC3H8 IL18RAP SEC14L2 MDH1B CNDP1 MAP3K19 ASPNAT KLF7 CXCR1 RNASEH1 DCAF5 UBXN2A SACK1F ABCG8 ITGB6 HAUS3 NPAS2 TMPRSS6 SLC3A1 CENPM FRZB METTL8 IL36B IWS1 USP37 AGXT FEV SNED1 CAD EIF4E S100P WBP2NL MAPK10 ATG16L1 DDX60L TP53I3 UQCR10 CXCL2 FOSL2 ATOH8 CENPO LRPPRC PARD3B PDE6D CARF TNP1 MBD5 MBP DLGAP1 SYN3 SHROOM3 METTL21A RASSF6 OTOP1 CKAP2L LDAH LRRC75B EWSR1 EXOSC9 FGFR3 TLR1 AP1B1 TMEM184B CFAP221 NUCLEOLIN ALPG NEURL3 NKX3-2 ZNF142 FOXN2 STBD1 NAGA GPR75 CEP192 VAMP5 CIAO1 SLIT2 ANKRD36 AAMP BMPR2 REV1 FAM227A RTL10 ZFYVE28 APOB STX18 ELMOD3 MYO18B TTC7A CACNA1I PARD6G MAPK12 RNF215 ANKRD39 PIKFYVE ZNRF3 CYP2D7 TMEM37 ICOS DNAJC10 UBE2E3 SOCS5 RAB3GAP1 PNKD MITD1 CAPN10 ICA1L TBC1D8 PRDM5 CATSPERT FAM13A HOXD1 EIF3L TMPRSS11B GPR17 FTCDNL1 MAPRE2 CCNG2 VAMP8 TTC39C PFN4 NPPC FBLN7 PPIL2 ADCY3 LIAS ADD1 MPV17 MED28 ADAM23 CPEB2 FRYL KIF1A PDLIM5 CDH20 RASGEF1B GAK CYTH4 ERLEC1 ENOPH1 EIF4ENIF1 NEFH ZNF24 RBPJ EGR4 ALK CPS1 VIL1 XRCC5 SLC16A8 CALM2 LONRF2 ARK2C C1GALT1C1L PPP3R1 GORASP2 AADAT EIF4E2 FASTKD1 LANCL1 FAT4 CHAC2 PPP1R1C CHST10 EML4 FKBP7 PUS10 ESS2 FSHR KLHL5 EGF UGT2B28 KANSL3 REEP1 SATB2 AGPS RRP7A CERS6 HYCC2 FKBP1B PRDM8 PDGFC IDH1 TEF TLR6 LSM6 SMARCAL1 KRCC1 CCDC134 SCN7A KDR CBX6 CHCHD5 TUBA3E LMF2 ZNG1B PPP1CB TRABD CIMIP5 CDK5R2 TMBIM1 IL1RN BMP3 BBS12 ZDHHC8 RNF149 PF4 ENAM TMEM128 MEX3C DLX1 FGF2 MYL12A RGS12 RNMT MXD4 TEC MED15 LY75 DDX18 ASTL PGAP1 PAIP2B GUCY1A1 STK11IP DYNC2LI1 CRYGA SGMS2 ZNF521 ATF2 LETM1 TNFRSF13C MGAT5 PDLIM3 UFD1 SLC25A1 CCDC157 FAM47E PRR14L PHETA2 MEI1 PKP4 ACYP2 CCDC150 MAP3K20 NFE2L2 HHIP RPS7 PYURF LRBA PRKRA AKAP19 DTYMK CLOCK CNPPD1 DCC TTN TXNRD2 ATAD2B R3HDM1 HS6ST1 MMAA FANCL METTL5 PPEF2 ARK2N DUSP18 MEIS1 AQP4 SPATS2L ACTR3 DKK2 SMDT1 EFHD1 ITGAV ROCK1 PDE11A SP5 NDST3 RABL2B SPTBN1 PES1 RELL1 C1QTNF7 GNLY DNAH7 ACTR2 PTCD3 ATP9B C4orf33 NMUR1 PRKG2 PAX3 CYS1 PCYOX1 CCDC158 GNB1L SNRNP27 GATA6 ASB3 SREBF2 POLDIP3 WNT10A KCNE4 ODC1 POLR1A LAP3 NDC80 GRK4 BAZ2B GREB1L NEUROD1 MPHOSPH10 RAB28 TPO ING5 TRIM54 PKD2 DRG1 PPA2 SNTG2 KCNIP4 KLHL22 OSBPL6 NUDT9 MARCO SLC7A11 ANKMY1 HSPD1 GPAT2 DCTN1 DYSF BPIFC BMPR1B LEF1 SLC20A1 PDCL3 EPCAM TCN2 CCDC74B CXXC4 CRYBA2 N4BP2 KCNK12 ANO7 NEU4 THSD7B STK16 ATP8A1 GRB14 ZDBF2 NPTXR NAP1L5 CXCR2 FAM124B SANBR NOL10 SLC25A4 EHBP1 GALNTL6 CHRNA9 WNT6 ANKRD54 YIPF4 PNO1 SLC35E4 CNNM4 BABAM2 SLC10A4 GPATCH11 TLK1 RHOQ CDKL2 MAP4K4 USP40 SNX17 NRXN1 SORCS2 ITPRIPL1 ACSL3 RHBDD3 TOB2 GGCX SCN2A MCM6 PASK SPC25 PSMD14 CCDC85A DIS3L2 SLC7A4 PIEZO2 AAK1 LMAN2L HS1BP3 HSD17B13 ZNF396 MAFF TACC3 CCNT2 ANAPC10 DDX17 IL36A DCLK2 RIT2 PJVK SOWAHB DCAF17 MRTFA CDH19 FAM114A1 BCL11A GGA1 MTA3 SPP1 SF3A1 CSDC2 SYCE3 MRPS5 MAPK4 ITGA6 MTIF2 TNRC6B SPATA18 OSTC CAMKMT PDGFRA METTL4 C1D SLC25A12 THAP9 RNF25 DAPL1 MYO3B ZFP36L2 MRPL35 SLC11A1 PSTPIP2 SF3B1 OSM MAP3K2 ARVCF CLEC4F STAP1 MRPL44 PHOSPHO2

Column: 12967_2025_7191_MOESM1_ESM.xlsx-Supplementary_Table_19-Supplemental_Table_19_Correlation_analysis_between_infiltrating_immune_cells_and_genes; 12967_2025_7191_MOESM1_ESM.xlsx-Supplementary_Table_20-Supplemental_Table_20_Correlation_analysis_between_immune_markers_and_genes
Genes (9): FRZB MCM6 ACTR3 KLHL8 COBLL1 FNDC4 ATOH8 PKD2 NFU1

Column: 12967_2025_7191_MOESM1_ESM.xlsx-Supplementary_Table_20-Unnamed_1
Genes (14): GNLY MS4A1 CD22 CD8A ITGAM PTPRC CD3D NCAM1 CD19 CD3E CD4 NKG7 ITGB1 CSF1R

Column: 12967_2025_7191_MOESM1_ESM.xlsx-Supplementary_Table_23-Supplemental_Table_26_The_expression_of_ligand_and_receptor_in_B_and_NK_cells
Genes (23): ACVR2A BMPR1A NRG4 BMPR1B PLXNA4 ERBB4 FGF10 BMP5 FGFR1 NRP1 PLXND1 EGFR FGF6 FGF2 NRG2 SEMA3A PLXNA2 NRP2 EGF BMPR2 NRG3 SEMA3C ACVR1
